Gene lists read by software from the paper's tables and supplementary files (Rummagene). Names were converted to human gene symbols, whatever the organism studied; row order is not kept.

Genes (5): APOC1, APOE, CBY2, NECTIN2, TOMM40
Column: v1.xml-Table_2-Nearest_Gene

Paper: PMC7233428
